Gene lists read by software from the paper's tables and supplementary files (Rummagene). Names were converted to human gene symbols, whatever the organism studied; row order is not kept.

Genes (19): BCAR1, CENPB, CFDP1, DPYD, ERAP1, ITIH1, ITIH3, LRRC25, MAP3K7, MMRN1, MYL7, NISCH, PRKCD, PRKCE, RFT1, RFX3, TMED4, VPS16, WDR5
Column: fgene-13-921775.nxml--Gene
Caption: this paper’s proposed method could identify confirmed key loci or genes. As seen in **Table 1**  PS values of the top 20 pathwaysCFDP1ITIH3RFT1PRKCDCENPBPRKCEBCAR1DPYDITIH1LRRC25MYL7ERAP1MAP3K7TMED4RFX3WDR5NISCHMMRN1VPS16

Paper: PMC9421127
